Source: Rummagene, which extracts columns of genes from supplementary tables. Genes are given as human symbols even where the study used another organism, and not in the table's order.

Genes (8): EPHA2 PDGFRB FGFR2 IGF1R MET RET AXL NTRK1
Column: fcell-04-00088.nxml--Interacting_RTK
Caption: from outside of the EGFR family interacting with either EGFR, ErbB2, or ErbB3 (Table **1**)  Alternative receptor tyrosine kinases observed to form heterodimers with members of the EGFR familyFGFR2AXLEPHA2IGF1RMETPDGFRRETNTRK1IGF-1R

Paper: PMC4992703
